Source: Rummagene, which extracts columns of genes from supplementary tables. Genes are given as human symbols even where the study used another organism, and not in the table's order.

Genes (6): HNRNPL, PKM, LDHA, DHX15, S100A9, TOP1
Column: Table_2.docx-0-Protein_name
Caption: proteins from RAW264.7 cell lysate, followed by SDS-PAGE and MS analysis (data listed in **Supplementary Table S2**)  Click here for additional data file

Paper: PMC7225313
